Paper: PMC11535540
Source: Rummagene, which extracts columns of genes from supplementary tables. Genes are given as human symbols even where the study used another organism, and not in the table's order.

Column: 44318_2024_214_MOESM5_ESM.pdf-3-KPNB1
Genes (5): GLE1 SEC13 NUP98 CSE1L NUP88

Column: 44318_2024_214_MOESM5_ESM.pdf-4-Unnamed_4
Genes (5): NUP188 SENP1 NUP50 SEH1L GPAT4

Column: 44318_2024_214_MOESM5_ESM.pdf-4-Unnamed_6
Genes (29): NUP43 PTDSS2 VRK2 SENP1 NUP210 RAE1 TMX4 ARL6IP6 TMEM209 SEC13 TMEM53 CHPT1 NUP93 GLE1 GMCL1 NUP88 VKORC1L1 SMPD4 NUP54 AAAS NUP37 LMNB2 SYNE3 RANBP1 TMEM43 LMNB1 CNEP1R1 NUP188 NUP35
